Paper: PMC10828726
Source: Rummagene, which extracts columns of genes from supplementary tables. Genes are given as human symbols even where the study used another organism, and not in the table's order.

Column: JEV2-13-e12402-s003.xlsx-TumorNvsMIBC-Gene
Genes (635): ABCD4 ACAA2 ADAM12 ADAM19 ADAMTS12 ADAMTS2 ADAMTS4 ADAMTSL4 ADGRB1 ADGRL2 ADRA1A AEBP1 AHNAK2 AIF1 AK3 AKAP13 AKAP5 ALDH1L1 ALDH1L2 AMH ANGPTL1 ANGPTL2 ANKRD50 ANPEP ANXA2 ANXA6 AP3M2 APBB1IP APCDD1L APOE AQP3 ARHGAP22 ARHGAP24 ARHGAP29 ARHGEF10 ARID3A ARIH2 ARL4C ARNT2 ARSI ARSJ ASPN ATF3 ATP10A ATP2C1 ATP6V0D2 ATP8B2 AVPR1A AXL AZGP1 BAG2 BCAT1 BCKDHB BCL11B BCL2A1 BGN BHMT2 BICC1 BLID BMPR1B BNC2 BOC C11orf96 C1QA C1QB C1QTNF6 C1R C1S C1orf198 C3AR1 C5orf46 CACNA2D1 CACNG4 CALB2 CALD1 CAP2 CAPN6 CAST CAVIN1 CAVIN3 CCDC110 CCDC71L CCL2 CCL3 CCL4 CCL7 CCN1 CCN2 CCN4 CCSAP CD109 CD14 CD163 CD274 CD300C CD86 CD99 CDH11 CDK14 CDO1 CEBPB CENPP CEP19 CERCAM CFL2 CGNL1 CHI3L1 CHRDL2 CHRNB1 CHST11 CHST15 CILP CLCF1 CLDN9 CLEC7A CLIC2 CLIC4 CLMP CLSTN2 CNN3 CNTN1 CNTNAP3 COL10A1 COL12A1 COL1A1 COL1A2 COL3A1 COL5A1 COL5A2 COL6A2 COL6A3 COL6A6 COLEC12 COMP COPZ2 COXFA4L3 CPAP CPXM1 CPXM2 CRIP1 CRISPLD1 CRLF1 CRTAC1 CSF1 CSMD2 CST1 CST2 CST6 CTHRC1 CTIF CTSK CTSL CTSV CXCL2 CXCL5 CYB5B CYP21A2 CYP26B1 CYP27A1 CYRIA DCN DDIT4L DDX43 DEGS1 DENND5B DEPP1 DGKA DGKB DHRS9 DIO2 DIPK1A DIXDC1 DMTN DNAJB4 DNAJB5 DNALI1 DNM1 DOK5 DPP4 DPT DSEL DSTN DYNLT2B ECM2 EEF1A1 EEF1G EFEMP1 EFNB2 EGR2 EID2B EIF3M ELN EMILIN2 EMP3 ENPEP EPB41L3 EPDR1 EPSTI1 EPYC FABP3 FADS1 FADS2 FAH FAM114A1 FAM117B FAM131C FAM180A FAM20A FAM20C FAP FBN1 FBXL7 FCER1G FCGR2A FCGR3A FERMT2 FGF10 FGF2 FGF7 FIGN FILIP1 FLNC FMN1 FMO1 FMOD FN1 FNDC1 FOXD1 FOXD3 FOXP2 FPR2 FPR3 FSTL1 FSTL3 FXYD6 GAA GAGE2A GAL3ST4 GAP43 GAS1 GAS7 GASK1B GATA6 GCHFR GEM GFPT1 GFPT2 GLI2 GLIPR2 GLIS2 GLRB GLT8D2 GLUD2 GNB4 GPATCH11 GPC4 GPC6 GPNMB GPR176 GPR183 GREM1 GRIA3 GRIK5 GUCY1A1 GULP1 GXYLT2 GYPC H2BC12 H2BC17 HAND2 HAS2 HAVCR2 HCAR2 HCFC2 HEPH HK3 HOMER2 HOXA5 HOXB4 HOXC10 HSD17B6 HTRA1 HTRA3 ICAM1 IFFO2 IFI30 IFIT1 IGF2BP3 IGFBP6 IGFBPL1 IGFL2 IL32 IL6 INHBA IQCB1 ISLR ITGA5 ITGAV ITGAX ITGB3 ITGB5 ITGB8 ITGBL1 JAKMIP1 JAZF1 JCAD KANK2 KAT2A KCNJ5 KCTD9 KDELR3 KIAA1755 KIF1B KLF10 KLF7 KRT14 KRT16 L3MBTL3 LAMA1 LAMA3 LAMA4 LAMC2 LAMP5 LGALS1 LILRA6 LILRB1 LILRB3 LILRB4 LIPG LIX1L LMCD1 LMO3 LOX LOXL2 LPA LPIN2 LRP1 LRRC15 LRRC25 LRRC32 LRRC75B LRRK2 LUM LY75 MAFB MAGEH1 MAOB MAP1A MARCO MC1R MCEMP1 MEDAG MEIS3 MFAP3L MFAP5 MIA3 MISP MMD MMP11 MORF4L1 MPP1 MRAS MRC1 MRC2 MS4A4A MS4A7 MSC MSR1 MT2A MT3 MTHFD2L MXRA7 MXRA8 MYADM MYEF2 MYLK MYOM1 NBPF11 NCAM2 NCF2 NDUFA10 NDUFAF4 NEGR1 NEURL1 NEURL1B NEXN NFE2L3 NIBAN1 NID2 NNMT NOX4 NR4A1 NR4A3 NRARP NRP1 NRP2 NSG1 NSUN6 NUDT11 NUPR1 OLFML2B OLR1 OMD OR10A4 OR8D2 OSBPL1A OSM OSMR OSR2 P4HA3 PAQR5 PAX6 PCDHGA12 PCDHGA4 PCDHGA5 PCDHGB1 PCOLCE PDE1A PDE4B PDGFC PDGFRL PDK4 PDLIM3 PDLIM7 PDZRN3 PDZRN4 PEA15 PI15 PIK3AP1 PIP4K2A PKDCC PLA2G5 PLA2G7 PLAUR PLCD3 PLEK PLEKHO1 PLN PLOD2 PLPP4 PLS3 PLSCR4 PMEPA1 PMP22 PNMA8A PODNL1 POSTN PPM1N PPP1R14C PPP1R18 PRELP PRKACA PRRX1 PRRX2 PRSS35 PRTFDC1 PRXL2C PSORS1C1 PTGIS PTGS1 PTGS2 PTHLH PTN PTPRH PXDC1 PYGO1 RAB23 RAB3IL1 RACK1 RAI14 RASSF8 RBFOX3 RBPMS2 RCAN2 RCN3 RDX REEP2 RGS1 RGS2 RHOQ RMND1 RNASE1 RNASE2 ROR2 RPL10A RPL27A RPL3 RPS12 RPS18 RPS2 RPS4X RPS6 RPS9 RSAD2 RSPO3 RTL4 RUSC2 S100A10 SAMD5 SAMSN1 SAT1 SAXO6 SCARF2 SCN11A SCN5A SCRG1 SEMA3B SERPINA3 SERPINE1 SERPINE2 SERPINF1 SFMBT2 SFRP2 SFRP4 SGCD SGIP1 SGMS2 SH3BGR SIGLEC1 SIGLEC10 SIX2 SKA2 SKIL SLAMF8 SLC11A1 SLC15A3 SLC1A4 SLC22A5 SLC25A25 SLC28A3 SLC36A4 SLC41A2 SLC43A3 SLC4A11 SLC7A7 SMCO4 SNX4 SOCS3 SORBS1 SORL1 SOX11 SPARC SPARCL1 SPECC1 SPEG SPHK1 SPON2 SPP1 SRSF12 STAU1 STEAP4 STON1 STX1B STX2 SUGCT SULF1 SULF2 SULT4A1 SUSD2 SWAP70 SYDE1 SYNDIG1 SYNM SYNPO2 SYT11 TAGLN TANK TCEAL2 TCF15 TDO2 TENM3 TGFB3 TGFBI TGM2 THBD THSD7A TIAM2 TIMP2 TIPE3 TLL1 TM4SF19 TMEFF1 TMEM158 TMEM179B TMEM35A TNC TNFAIP6 TNFRSF12A TNFRSF18 TNFSF4 TNNT1 TNNT3 TNS4 TPM1 TPM2 TREM1 TREM2 TRIM47 TRPV3 TSPAN2 TUBA1A TUBB2A TUBB6 TWIST1 TYROBP TYRP1 UBE2QL1 UCHL1 UNC13D VAV3 VCAN VCL VEGFB VEPH1 VGLL3 VIM WIPF1 WNT2 WNT5B WSCD2 WWTR1 YWHAH ZBED2 ZBP1 ZDBF2 ZFPM2 ZNF283 ZNF382 ZNF385B ZNF626 ZNF676 ZNF727 ZNF732 ZNF835 ZSCAN31

Column: JEV2-13-e12402-s003.xlsx-Urine-Gene
Genes (86): ACSM2A ACTA2 ADAMTS6 AGTRAP ALDOB ALOX5AP ANGPTL3 ANPEP APOL1 AQP9 BAG2 BCL2A1 CCL2 CD302 CD69 CDCA7L CEP19 CLEC4A CLEC7A CLIC4 CMBL CXCL2 CXCL5 CXCL8 CXCR1 CXCR4 CYP2J2 CYP4B1 DIS3L DISP1 EFEMP1 EHD3 EPC2 EPHA7 FCGR2A FCGR3A FCGR3B FCRLB FPR2 FSIP1 FSTL4 GDF15 GNG2 GSTM3 IDNK IRF8 ITGA1 JAKMIP2 KCTD3 LCP2 MAPT MARCHF3 MGLL MUC13 NDUFAF2 NEXN NOX4 NR2F1 OSM PADI2 PGBD1 PITPNM3 PLCL1 PLEK POLE4 PPIP5K2 PRKCB PROK2 RERG S100A10 SEC61A2 SLC16A9 SPINT1 SRGN ST6GALNAC3 STAM2 TARBP2 THSD7B THY1 TINAG TLR2 UMOD VIM WDR49 ZEB1 ZNF488

Column: JEV2-13-e12402-s003.xlsx-Plasma-Gene
Genes (17): ARHGAP8 CRIM1 EPHA7 MAPDA MAST4 MTSS2 NRP1 NSUN3 OTUD6B PIP4K2C PLBD2 RBSN SFXN3 SPG11 TTLL4 UTP4 ZNF626
